Paper: PMC4203740
Source: Rummagene, which extracts columns of genes from supplementary tables. Genes are given as human symbols even where the study used another organism, and not in the table's order.

Column: pone.0109483.s009.docx-0-Name
Caption: approach we identified several potential substrates (Table 1, Fig. 2, for more details see **Table S1**)  List of candidate substrates of HTRA1 identified in the placenta. Spot 2D_A3: nearly same peptides were identified for the protein P60709 and P62736 (actin, aortic smooth muscle). 2D_A2 and 2D_A5: the protein P01019 (angiotensinogen) and P01857 (Ig gamma-1 chain C region) were also identified and stem probably from low abundant underlying spots. 2D_B7: the protein serum albumin stems from the huge protein spot at mass 66 kDa (Fig. 2). In spot 1D_A2 there is no serum albumin contamination. A1AT*: cleaved A1AT.(DOCX)  Click here for additional data file
Genes (10): AHCY CLIC1 EEF1A1 EEF2 HSPB1 HTRA1 P4HB PDIA3 SERPINA1 TPM2
